Paper: PMC7791183
Source: Rummagene, which extracts columns of genes from supplementary tables. Genes are given as human symbols even where the study used another organism, and not in the table's order.

Column: CPR-54-e12932-s001.docx-1-Gene_names
Caption: Cloning Kit (Novoprotein). The primer information used in this study was provided in Table **S1**  Table S1‐S2  Click here for additional data file
Genes (58): ABCA1, APOE, ARMCX2, B2M, BCL2, BMP5, CA10, CACNA2D1, CCDC60, CD9, CNN2, COL1A1, COL1A2, COL4A1, COL4A2, COL5A3, DGKB, DSC3, DSEL, EFNA2, EHHADH, EMILIN2, EPHX2, FGFR2, FRMD3, FUCA2, GPRASP2, GPRASP3, HAPLN3, HEPH, IMPDH2, INPP4B, ISLR2, ITGA3, KLHDC8B, LPGAT1, LYN, MLKL, NDRG2, NIPAL2, NUP210, PEG10, PFKFB2, PLP2, PMP22, SCG5, SEMA5A, SERPINI1, SIX6, SLC2A5, SLIT2, SPON1, SWAP70, THTPA, TRIM44, UNC5D, ZBED3, ZC3HAV1L
